Paper: PMC3766266 (part 104 of 105)
Gene lists read by software from the paper's tables and supplementary files (Rummagene). Names were converted to human gene symbols, whatever the organism studied; row order is not kept.

Column: 1476-4598-12-70-S6.xlsx-c2_all_v3_1_symbols_7ARACNE_FAe-Unnamed_1305
Genes (10): BPNT1, CDCA7, GNPNAT1, IKBKE, KLRC4, MROH2B, SCD5, SLC2A1, TDG, TNFRSF10B

Column: 1476-4598-12-70-S6.xlsx-c2_all_v3_1_symbols_7ARACNE_FAe-Unnamed_1306
Genes (10): ANXA2R, EIF4ENIF1, FZR1, GLE1, HPSE, IL36R, NUDT14, NUFIP1, PFDN6, PRDX6

Column: 1476-4598-12-70-S6.xlsx-c2_all_v3_1_symbols_7ARACNE_FAe-Unnamed_1307
Genes (9): CST7, HBQ1, HNRNPA1, KRT23, MAPK10, MDFI, PPP1CC, RIPK2, UBE2I

Column: 1476-4598-12-70-S6.xlsx-c2_all_v3_1_symbols_7ARACNE_FAe-Unnamed_1308
Genes (10): C4orf36, CDC25C, CFAP410, IRF4, MYO7A, PBRM1, PDLIM2, POU5F2, ROCK1, VTI1B

Column: 1476-4598-12-70-S6.xlsx-c2_all_v3_1_symbols_7ARACNE_FAe-Unnamed_1309
Genes (10): ALDH1A2, CCDC78, ECHS1, HSD17B11, JCHAIN, KIAA0825, OPRL1, PFKL, YWHAG, ZBTB2

Column: 1476-4598-12-70-S6.xlsx-c2_all_v3_1_symbols_7ARACNE_FAe-Unnamed_1310
Genes (10): ADH1A, C6orf62, CAD, DUSP11, PAIP2B, SDF4, SRCAP, STPG2, TSSK1B, ZNF212

Column: 1476-4598-12-70-S6.xlsx-c2_all_v3_1_symbols_7ARACNE_FAe-Unnamed_1311
Genes (10): ADH4, CACNA1A, CCNH, CPSF1, LOX, MAD2L1, MRPL19, S100PBP, SAA4, UPF2

Column: 1476-4598-12-70-S6.xlsx-c2_all_v3_1_symbols_7ARACNE_FAe-Unnamed_1312
Genes (9): CENPE, DKK3, DND1, IARS1, INPP4B, LPIN1, NAV3, SRGAP2, ZCCHC8

Column: 1476-4598-12-70-S6.xlsx-c2_all_v3_1_symbols_7ARACNE_FAe-Unnamed_1313
Genes (9): FCHSD1, FZD7, GUSB, MED12, PHF3, SRSF9, SYNGR2, TAF7, ZGRF1

Column: 1476-4598-12-70-S6.xlsx-c2_all_v3_1_symbols_7ARACNE_FAe-Unnamed_1314
Genes (10): CDC34, CPT1C, EFTUD2, EIF2B5, HSD17B8, KCNE1, PCDH12, QKI, SLC37A4, TNIP3

Column: 1476-4598-12-70-S6.xlsx-c2_all_v3_1_symbols_7ARACNE_FAe-Unnamed_1315
Genes (10): FKBP14, ILKAP, NUTF2, PCDH9, PTP4A2, QRFPR, SF3A1, SH3TC2, SNRPC, TMF1

Column: 1476-4598-12-70-S6.xlsx-c2_all_v3_1_symbols_7ARACNE_FAe-Unnamed_1316
Genes (10): CDC25A, CSF1R, FAM120A, HIC2, IRF8, PRKAR1A, PTBP1, SLC39A3, SMIM43, TPI1

Column: 1476-4598-12-70-S6.xlsx-c2_all_v3_1_symbols_7ARACNE_FAe-Unnamed_1317
Genes (10): BBS7, CCKBR, MTHFD1, NABP1, SF3A3, SLC25A1, SLC36A3, SUZ12, THRAP3, TMCO6

Column: 1476-4598-12-70-S6.xlsx-c2_all_v3_1_symbols_7ARACNE_FAe-Unnamed_1318
Genes (10): CAVIN1, CCT3, CRYM, EXT1, GEMIN5, GPD2, NEK7, RRAS2, SET, TBC1D9

Column: 1476-4598-12-70-S6.xlsx-c2_all_v3_1_symbols_7ARACNE_FAe-Unnamed_1319
Genes (9): ACTMAP, EBF1, ITGAD, NAP1L3, OGG1, PNO1, PRMT9, SMARCC1, TRMT1L

Column: 1476-4598-12-70-S6.xlsx-c2_all_v3_1_symbols_7ARACNE_FAe-Unnamed_1320
Genes (10): ASH2L, C1QTNF2, FBXW7, FEM1B, FXR1, NUDT3, PPIP5K2, UBE2D3, VWA3A, ZEB2

Column: 1476-4598-12-70-S6.xlsx-c2_all_v3_1_symbols_7ARACNE_FAe-Unnamed_1321
Genes (10): CDK6, DDX21, GABRB2, GCA, KIF2A, LSM6, NIPBL, RPL21, TIGD4, TRIM7

Column: 1476-4598-12-70-S6.xlsx-c2_all_v3_1_symbols_7ARACNE_FAe-Unnamed_1322
Genes (9): ANXA13, APEX1, BCL2, BUB3, GNL2, MRPL33, PDGFC, SPATA33, ZWINT

Column: 1476-4598-12-70-S6.xlsx-c2_all_v3_1_symbols_7ARACNE_FAe-Unnamed_1323
Genes (9): CAD, CD180, CYCS, HAUS1, HMGB2, NOP10, PHACTR1, SCARB1, USP19

Column: 1476-4598-12-70-S6.xlsx-c2_all_v3_1_symbols_7ARACNE_FAe-Unnamed_1324
Genes (10): ANKRD12, DOCK7, FAT1, IFT46, LCP2, NMU, POLR2K, RXYLT1, STARD7, TRIM38

Column: 1476-4598-12-70-S6.xlsx-c2_all_v3_1_symbols_7ARACNE_FAe-Unnamed_1325
Genes (10): ENTREP1, FASTKD1, GIT2, KCNMB1, MARCHF6, PFAS, PSPN, VAPA, ZFP91, ZNF134

Column: 1476-4598-12-70-S6.xlsx-c2_all_v3_1_symbols_7ARACNE_FAe-Unnamed_1326
Genes (10): C5orf22, CLK4, DIXDC1, KCTD2, NDE1, RBBP5, TMSB4Y, UTP25, YWHAZ, ZNF337

Column: 1476-4598-12-70-S6.xlsx-c2_all_v3_1_symbols_7ARACNE_FAe-Unnamed_1327
Genes (9): ANP32A, GTF2E1, HTR7, IQGAP2, IRF4, MYBBP1A, PAPSS2, SLC1A3, ZC3H11A

Column: 1476-4598-12-70-S6.xlsx-c2_all_v3_1_symbols_7ARACNE_FAe-Unnamed_1328
Genes (10): FAM50B, GCC1, GOLPH3, IFRD1, MAGT1, OSMR, PELP1, RSPH14, SNRPA, UBR7

Column: 1476-4598-12-70-S6.xlsx-c2_all_v3_1_symbols_7ARACNE_FAe-Unnamed_1329
Genes (7): BET1, CEP162, CPOX, FAM8A1, FYB1, ITPKC, SENP1

Column: 1476-4598-12-70-S6.xlsx-c2_all_v3_1_symbols_7ARACNE_FAe-Unnamed_1330
Genes (9): CARD6, CD36, CD83, FLII, IL10RA, PARD6A, SF3B1, TEX264, ZNF157

Column: 1476-4598-12-70-S6.xlsx-c2_all_v3_1_symbols_7ARACNE_FAe-Unnamed_1331
Genes (10): CCDC150, CD86, GOLIM4, LRRC43, SLC17A4, TAF5L, TMEM165, TP53, ZBTB35, ZNF24

Column: 1476-4598-12-70-S6.xlsx-c2_all_v3_1_symbols_7ARACNE_FAe-Unnamed_1332
Genes (8): BCL7A, DHX9, EIF4B, GART, GPX8, PRR29, SLC71A1, TCEA1

Column: 1476-4598-12-70-S6.xlsx-c2_all_v3_1_symbols_7ARACNE_FAe-Unnamed_1333
Genes (10): AGO3, B3GNT7, EEF1AKMT1, FRG1, LBR, MAST4, OR2J3, RSRC1, TLR1, VRK1

Column: 1476-4598-12-70-S6.xlsx-c2_all_v3_1_symbols_7ARACNE_FAe-Unnamed_1334
Genes (9): ATP5PF, FGF2, HMBOX1, MCM6, PIK3R1, PPP1R12B, RAB21, RAB30, WIPI2

Column: 1476-4598-12-70-S6.xlsx-c2_all_v3_1_symbols_7ARACNE_FAe-Unnamed_1335
Genes (9): AURKB, DSCC1, MRPL3, PPT1, PSORS1C1, PTCRA, SDCBP, SERF1A, SMARCA2

Column: 1476-4598-12-70-S6.xlsx-c2_all_v3_1_symbols_7ARACNE_FAe-Unnamed_1336
Genes (10): C2orf76, COX7A1, DESI1, GRAP, LARP1, LTB, MCCC2, POLH, SF3B3, SNX4

Column: 1476-4598-12-70-S6.xlsx-c2_all_v3_1_symbols_7ARACNE_FAe-Unnamed_1337
Genes (10): ANKRD54, ARPC3, CDC27, FCHO2, HSD17B4, LST1, MINPP1, NPIPB15, PAH, TMSB4Y

Column: 1476-4598-12-70-S6.xlsx-c2_all_v3_1_symbols_7ARACNE_FAe-Unnamed_1338
Genes (10): ACTL6A, ARL2BP, CCR2, CUL1, DDX28, DNAJC13, F2R, GDPD3, LY6G6F, ZSCAN32

Column: 1476-4598-12-70-S6.xlsx-c2_all_v3_1_symbols_7ARACNE_FAe-Unnamed_1339
Genes (10): ACTR2, CXorf38, DPF3, DYNLT1, LY6G6D, MGAT2, PURB, SAXO6, TTK, ZFYVE16

Column: 1476-4598-12-70-S6.xlsx-c2_all_v3_1_symbols_7ARACNE_FAe-Unnamed_1340
Genes (9): ATP6V1B2, BYSL, DHX15, GTF2H4, HNRNPA1, MALL, MPIG6B, NUP160, RHOBTB3

Column: 1476-4598-12-70-S6.xlsx-c2_all_v3_1_symbols_7ARACNE_FAe-Unnamed_1341
Genes (9): CHEK2, CYB5R1, ERCC3, IK, RAE1, RASA2, SAPCD1, STAG2, ZNF544

Column: 1476-4598-12-70-S6.xlsx-c2_all_v3_1_symbols_7ARACNE_FAe-Unnamed_1342
Genes (10): AATF, ARID2, COPS2, FAM174A, FGFR1OP2, GMPS, LMO2, MYO5C, SYNGAP1, ZC3HAV1

Column: 1476-4598-12-70-S6.xlsx-c2_all_v3_1_symbols_7ARACNE_FAe-Unnamed_1343
Genes (9): CCDC14, CLEC7A, F2R, FCRL2, KIF4A, PAM, SP140, SUCLA2, ZKSCAN4

Column: 1476-4598-12-70-S6.xlsx-c2_all_v3_1_symbols_7ARACNE_FAe-Unnamed_1344
Genes (9): FANCE, LRCH4, MUTYH, NFATC1, PNMA1, PTEN, RWDD3, SEL1L3, XPO1

Column: 1476-4598-12-70-S6.xlsx-c2_all_v3_1_symbols_7ARACNE_FAe-Unnamed_1345
Genes (10): ATM, CBLB, FER, HMG20A, MIPEP, MX2, PCM1, PNPLA1, RRN3, RTF1

Column: 1476-4598-12-70-S6.xlsx-c2_all_v3_1_symbols_7ARACNE_FAe-Unnamed_1346
Genes (10): CSNK1G2, DMXL1, KRI1, LRRC71, MSH2, NECTIN1, PI16, PIK3C3, PPT2, UBE2R2

Column: 1476-4598-12-70-S6.xlsx-c2_all_v3_1_symbols_7ARACNE_FAe-Unnamed_1347
Genes (9): C1D, FAM170A, FETUB, M6PR, MDFI, PTPRK, SPATA7, SUB1, TTLL4

Column: 1476-4598-12-70-S6.xlsx-c2_all_v3_1_symbols_7ARACNE_FAe-Unnamed_1348
Genes (8): C4BPB, CCDC88A, GTF2H4, ITPKC, PISD, RRN3, SRFBP1, ZFTRAF1

Column: 1476-4598-12-70-S6.xlsx-c2_all_v3_1_symbols_7ARACNE_FAe-Unnamed_1349
Genes (9): CKAP5, MEP1A, NTPCR, PIGC, RTEL1, TCF7, TM2D2, TMPO, VRK2

Column: 1476-4598-12-70-S6.xlsx-c2_all_v3_1_symbols_7ARACNE_FAe-Unnamed_1350
Genes (9): C6orf141, CENPE, CYFIP1, GOLGA2, KIF20A, LEF1, POLA2, ZNF207, ZRSR2

Column: 1476-4598-12-70-S6.xlsx-c2_all_v3_1_symbols_7ARACNE_FAe-Unnamed_1351
Genes (10): CLCN7, CXXC5, ECI1, FANCE, IQGAP3, PRKAR2B, RPL10, TFAP2D, YBX1, ZGRF1

Column: 1476-4598-12-70-S6.xlsx-c2_all_v3_1_symbols_7ARACNE_FAe-Unnamed_1352
Genes (10): CTNND1, DNA2, FSCN2, IGIP, PAQR8, S100P, STC1, TAPBP, TRIM25, UBE2K

Column: 1476-4598-12-70-S6.xlsx-c2_all_v3_1_symbols_7ARACNE_FAe-Unnamed_1353
Genes (10): AHCY, C16orf89, CASP6, CYSTM1, DAZAP1, EIF5AL1, ERBB2, PLSCR3, RIMS1, TOE1

Column: 1476-4598-12-70-S6.xlsx-c2_all_v3_1_symbols_7ARACNE_FAe-Unnamed_1354
Genes (10): ACOT11, BCL10, DELE1, DEPP1, KHDC3L, KPNA3, NCK1, NFASC, PLLP, PTOV1

Column: 1476-4598-12-70-S6.xlsx-c2_all_v3_1_symbols_7ARACNE_FAe-Unnamed_1355
Genes (10): AGFG2, CFAP206, CTCF, KIF3C, LIAT1, MAPK8, NGLY1, PFDN6, RBIS, SH3RF2

Column: 1476-4598-12-70-S6.xlsx-c2_all_v3_1_symbols_7ARACNE_FAe-Unnamed_1356
Genes (10): ARHGEF37, CBL, CYSRT1, DHX9, GRIK2, HNRNPH3, NAA10, RASSF8, TBCE, TOR1AIP2

Column: 1476-4598-12-70-S6.xlsx-c2_all_v3_1_symbols_7ARACNE_FAe-Unnamed_1357
Genes (10): AHSA1, CIT, ENOPH1, LOX, NRG2, PRDM1, SART1, SOS2, SPATS1, SYNPO

Column: 1476-4598-12-70-S6.xlsx-c2_all_v3_1_symbols_7ARACNE_FAe-Unnamed_1358
Genes (9): CATSPERD, DRAM2, HNRNPH1, PPP1R2B, PRDM2, RFX6, WDR77, YTHDC1, ZNF337

Column: 1476-4598-12-70-S6.xlsx-c2_all_v3_1_symbols_7ARACNE_FAe-Unnamed_1359
Genes (9): BID, COQ3, FGF18, GTF3C2, IL17RA, LAMA2, PIAS2, RASGRP2, TMEM50B

Column: 1476-4598-12-70-S6.xlsx-c2_all_v3_1_symbols_7ARACNE_FAe-Unnamed_1360
Genes (8): CREBRF, DMRT2, GMNN, MAT2B, MSH3, PA2G4, SLC7A6, TAAR6

Column: 1476-4598-12-70-S6.xlsx-c2_all_v3_1_symbols_7ARACNE_FAe-Unnamed_1361
Genes (10): ABCE1, ADCY2, CPEB4, DNAJC3, IDH3B, MRPL42, SPIRE2, TCF21, TGFBR1, TTC28

Column: 1476-4598-12-70-S6.xlsx-c2_all_v3_1_symbols_7ARACNE_FAe-Unnamed_1362
Genes (10): CSNK1D, DDX27, ELAVL1, GAR1, IL6ST, PDE7B, PRIMPOL, STOML2, WDR17, ZDHHC11

Column: 1476-4598-12-70-S6.xlsx-c2_all_v3_1_symbols_7ARACNE_FAe-Unnamed_1363
Genes (9): ELAC2, GBP5, KLF10, MSH6, NAA15, PHACTR2, RPS7, SET, SUSD6

Column: 1476-4598-12-70-S6.xlsx-c2_all_v3_1_symbols_7ARACNE_FAe-Unnamed_1364
Genes (10): BTF3, EIF4H, ERP44, IRX2, NFX1, POM121, RANBP9, SAMD5, SLC30A7, TPR

Column: 1476-4598-12-70-S6.xlsx-c2_all_v3_1_symbols_7ARACNE_FAe-Unnamed_1365
Genes (10): CFAP210, DDX41, DHTKD1, GNA15, IFNA2, NFIX, PIK3CG, SH3BP2, TAS2R1, ULBP2

Column: 1476-4598-12-70-S6.xlsx-c2_all_v3_1_symbols_7ARACNE_FAe-Unnamed_1366
Genes (10): AQP3, ATPAF1, KPNB1, OPRM1, RAB4A, RBM15, RETREG1, RPIA, RPL15, SLC33A1

Column: 1476-4598-12-70-S6.xlsx-c2_all_v3_1_symbols_7ARACNE_FAe-Unnamed_1367
Genes (10): HCCS, LMBRD2, MAK, PDE7A, PHKA1, RANGAP1, SCYL2, SP2, TIAM2, WASF2

Column: 1476-4598-12-70-S6.xlsx-c2_all_v3_1_symbols_7ARACNE_FAe-Unnamed_1368
Genes (10): ARHGEF40, CCT4, FNDC1, GDNF, H3C11, PITPNA, PLEKHA5, PSMG1, SRSF1, VPS35

Column: 1476-4598-12-70-S6.xlsx-c2_all_v3_1_symbols_7ARACNE_FAe-Unnamed_1369
Genes (10): ANKRD44, BRD1, HELLS, MAP3K4, MAZ, NAPEPLD, NYX, SLC25A32, SYNE4, TTC33

Column: 1476-4598-12-70-S6.xlsx-c2_all_v3_1_symbols_7ARACNE_FAe-Unnamed_1370
Genes (9): ABHD17C, DNA2, DNAH5, HCN1, MMS19, PIM1, RCN1, SET, UBE2M

Column: 1476-4598-12-70-S6.xlsx-c2_all_v3_1_symbols_7ARACNE_FAe-Unnamed_1371
Genes (9): ADNP, ANKRD55, ARMC2, IDI1, PDCD4, PLAG1, POFUT2, RAF1, TIMM44

Column: 1476-4598-12-70-S6.xlsx-c2_all_v3_1_symbols_7ARACNE_FAe-Unnamed_1372
Genes (8): ANKRD45, CSF3, DUT, EPRS1, LAP3, PSMD3, TRIM41, ZBED3

Column: 1476-4598-12-70-S6.xlsx-c2_all_v3_1_symbols_7ARACNE_FAe-Unnamed_1373
Genes (10): ATP5MJ, CTH, DMD, EIF5AL1, HMGB1, MIER3, SAE1, SERPINB9, TMEFF2, TNRC18

Column: 1476-4598-12-70-S6.xlsx-c2_all_v3_1_symbols_7ARACNE_FAe-Unnamed_1374
Genes (10): CPQ, DOCK2, IRAG2, MTFMT, NLK, PDE4D, POLRMT, SLC7A5, TUBB2A, WDR1

Column: 1476-4598-12-70-S6.xlsx-c2_all_v3_1_symbols_7ARACNE_FAe-Unnamed_1375
Genes (10): DEPDC1B, FAM217A, GATA2, IRF4, MCM3, PSMA2, RPN2, SFXN1, TENT5A, TPPP3

Column: 1476-4598-12-70-S6.xlsx-c2_all_v3_1_symbols_7ARACNE_FAe-Unnamed_1376
Genes (9): ERCC8, ERLIN2, HBP1, IL2RG, KRT7, NREP, PIK3CB, RAD51B, TLE3

Column: 1476-4598-12-70-S6.xlsx-c2_all_v3_1_symbols_7ARACNE_FAe-Unnamed_1377
Genes (9): DYNC1LI2, FXN, HBS1L, HMGB2, HTR1A, MAK, MAX, NKRF, ZBTB14

Column: 1476-4598-12-70-S6.xlsx-c2_all_v3_1_symbols_7ARACNE_FAe-Unnamed_1378
Genes (9): AVPR1A, COPB2, GALK1, GFOD1, PDCD10, RAB1A, SREK1IP1, TMEM243, UPK1B

Column: 1476-4598-12-70-S6.xlsx-c2_all_v3_1_symbols_7ARACNE_FAe-Unnamed_1379
Genes (8): CSF2RA, F2RL2, FBXL5, FLOT2, LEKR1, PPP4R3B, RIPOR2, TGDS

Column: 1476-4598-12-70-S6.xlsx-c2_all_v3_1_symbols_7ARACNE_FAe-Unnamed_1380
Genes (8): ARRDC3, HACD1, PACRG, PPP1R14B, RNF39, TSFM, TSLIG3B, UBFD1

Column: 1476-4598-12-70-S6.xlsx-c2_all_v3_1_symbols_7ARACNE_FAe-Unnamed_1381
Genes (9): BIRC2, C6orf47, CACNA1A, KIAA0825, LMTK2, POU4F1, PSMA1, SHLD1, TCERG1

Column: 1476-4598-12-70-S6.xlsx-c2_all_v3_1_symbols_7ARACNE_FAe-Unnamed_1382
Genes (9): AP3M2, DLGAP2, GLRX, GRP, IK, RASSF1, SIK3, WWC3, ZBTB12

Column: 1476-4598-12-70-S6.xlsx-c2_all_v3_1_symbols_7ARACNE_FAe-Unnamed_1383
Genes (9): C1orf54, EBNA1BP2, ECRG4, GPAM, MATN2, POT1, PRRT1, SNRNP70, ZNF318

Column: 1476-4598-12-70-S6.xlsx-c2_all_v3_1_symbols_7ARACNE_FAe-Unnamed_1384
Genes (8): AGER, CEACAM7, EFNA5, MAP3K3, PHB2, SEMA4F, SYNC, TENM4

Column: 1476-4598-12-70-S6.xlsx-c2_all_v3_1_symbols_7ARACNE_FAe-Unnamed_1385
Genes (8): ATXN3, CHST7, EPB41L4A, FAM3D, IP6K3, PARD3, SPOP, TSR3

Column: 1476-4598-12-70-S6.xlsx-c2_all_v3_1_symbols_7ARACNE_FAe-Unnamed_1386
Genes (8): BCAN, IKBKG, IPO7, MCC, POLDIP3, TCP11, TMPRSS3, TXK

Column: 1476-4598-12-70-S6.xlsx-c2_all_v3_1_symbols_7ARACNE_FAe-Unnamed_1387
Genes (8): CCDC112, CD19, MAML1, MBTPS1, RASAL2, SLC26A1, SLC26A8, URB2

Column: 1476-4598-12-70-S6.xlsx-c2_all_v3_1_symbols_7ARACNE_FAe-Unnamed_1388
Genes (8): CCDC167, DDX18, ORC5, PITPNM3, PSTK, RALY, TMED9, ZNF608

Column: 1476-4598-12-70-S6.xlsx-c2_all_v3_1_symbols_7ARACNE_FAe-Unnamed_1389
Genes (8): BTBD9, CFAP92, FERRY3, FNIP1, KCNA1, MTMR4, PRMT3, RFX5

Column: 1476-4598-12-70-S6.xlsx-c2_all_v3_1_symbols_7ARACNE_FAe-Unnamed_1390
Genes (8): DPP7, ELF1, IFNAR1, MOCS1, MTF1, RNF139, ROR1, ZCCHC10

Column: 1476-4598-12-70-S6.xlsx-c2_all_v3_1_symbols_7ARACNE_FAe-Unnamed_1391
Genes (8): CDKL3, HMGN2, LRFN2, NXT1, RCOR1, RGS9, SLC25A14, ZFHX2

Column: 1476-4598-12-70-S6.xlsx-c2_all_v3_1_symbols_7ARACNE_FAe-Unnamed_1392
Genes (7): ABLIM1, ICAM2, KLRC4, PIBF1, SMAD4, SMC1A, TRPC7

Column: 1476-4598-12-70-S6.xlsx-c2_all_v3_1_symbols_7ARACNE_FAe-Unnamed_1393
Genes (8): ACVR1B, BRD8, COL19A1, DRC5, HS3ST6, OBI1, PAPSS1, PAX6

Column: 1476-4598-12-70-S6.xlsx-c2_all_v3_1_symbols_7ARACNE_FAe-Unnamed_1394
Genes (8): CDC25C, CLIC5, INSIG1, NECTIN1, NOXA1, PEX13, POLR1A, VRK2

Column: 1476-4598-12-70-S6.xlsx-c2_all_v3_1_symbols_7ARACNE_FAe-Unnamed_1395
Genes (8): CDC123, CYCS, LRRTM2, PCBP4, RCAN2, RNF175, RUFY1, SRSF10

Column: 1476-4598-12-70-S6.xlsx-c2_all_v3_1_symbols_7ARACNE_FAe-Unnamed_1396
Genes (8): ARHGEF10L, BAZ1A, CSTF2, MITF, PGAP2, PLAC8L1, POGLUT1, TNFRSF21

Column: 1476-4598-12-70-S6.xlsx-c2_all_v3_1_symbols_7ARACNE_FAe-Unnamed_1397
Genes (8): ACRBP, C5orf46, CARNMT1, KPNA1, NAT1, PGK2, PLAGL2, TBX6

Column: 1476-4598-12-70-S6.xlsx-c2_all_v3_1_symbols_7ARACNE_FAe-Unnamed_1398
Genes (7): BOLA2, CBX7, CD74, CFHR2, DEFB110, POU2F1, RNF145

Column: 1476-4598-12-70-S6.xlsx-c2_all_v3_1_symbols_7ARACNE_FAe-Unnamed_1399
Genes (8): BCL7A, CD180, CD48, FAT2, FGF14, GSTA2, GTF3C1, RNF214

Column: 1476-4598-12-70-S6.xlsx-c2_all_v3_1_symbols_7ARACNE_FAe-Unnamed_1400
Genes (8): CYLC1, DCDC1, GSTA3, HAVCR1, HNRNPR, KMT2C, MAGOHB, ROBO1

Column: 1476-4598-12-70-S6.xlsx-c2_all_v3_1_symbols_7ARACNE_FAe-Unnamed_1401
Genes (8): ANKRD26, BMP5, IL13RA1, LCN2, NDUFAF7, PTH1R, SLIT3, STIM2

Column: 1476-4598-12-70-S6.xlsx-c2_all_v3_1_symbols_7ARACNE_FAe-Unnamed_1402
Genes (8): DPPA5, FECH, IFRD1, NSD2, PTCH1, UBE2E1, UBTD2, VSIR

Column: 1476-4598-12-70-S6.xlsx-c2_all_v3_1_symbols_7ARACNE_FAe-Unnamed_1403
Genes (7): ELOVL4, IER3IP1, ITM2B, KIAA1191, SNX6, SPATS2, YWHAE

Column: 1476-4598-12-70-S6.xlsx-c2_all_v3_1_symbols_7ARACNE_FAe-Unnamed_1404
Genes (8): CASP5, CNR1, MXD3, NASP, PDE1C, PLAC8, TCOF1, TRMT44

Column: 1476-4598-12-70-S6.xlsx-c2_all_v3_1_symbols_7ARACNE_FAe-Unnamed_1405
Genes (8): CETN3, DOK3, DRC3, GABRR1, HTATIP2, RFTN1, RPLP2, SVIP

Column: 1476-4598-12-70-S6.xlsx-c2_all_v3_1_symbols_7ARACNE_FAe-Unnamed_1406
Genes (8): BACH2, CNBP, CPPED1, DESI2, MRNIP, PARP2, PARP3, RFWD3

Column: 1476-4598-12-70-S6.xlsx-c2_all_v3_1_symbols_7ARACNE_FAe-Unnamed_1407
Genes (8): CDC40, DUSP22, EPN2, GPR63, POLR1C, PTPN18, PTPRK, ZNF282

Column: 1476-4598-12-70-S6.xlsx-c2_all_v3_1_symbols_7ARACNE_FAe-Unnamed_1408
Genes (8): BDH1, CCND3, DTWD1, EIF4B, EMX1, FAXC, KBTBD2, RIPK1

Column: 1476-4598-12-70-S6.xlsx-c2_all_v3_1_symbols_7ARACNE_FAe-Unnamed_1409
Genes (8): C2CD2L, CHD2, COIL, DCAF5, SCNN1B, SLC22A16, TUBB2A, VENTX

Column: 1476-4598-12-70-S6.xlsx-c2_all_v3_1_symbols_7ARACNE_FAe-Unnamed_1410
Genes (7): CDYL, HS3ST5, ONECUT1, PHKA2, PUM3, SETX, TMEM209

Column: 1476-4598-12-70-S6.xlsx-c2_all_v3_1_symbols_7ARACNE_FAe-Unnamed_1411
Genes (7): CDK2, ERAP1, FAM162B, FANK1, PRMT2IP, RACK1, SCFD1

Column: 1476-4598-12-70-S6.xlsx-c2_all_v3_1_symbols_7ARACNE_FAe-Unnamed_1412
Genes (8): CHAF1B, CRNN, GYS1, PDE6D, RREB1, TMEM244, TYK2, UBTF

Column: 1476-4598-12-70-S6.xlsx-c2_all_v3_1_symbols_7ARACNE_FAe-Unnamed_1413
Genes (7): ALDH1L1, DDX42, DENND11, SYCP2L, TCERG1, TRPS1, YIPF4

Column: 1476-4598-12-70-S6.xlsx-c2_all_v3_1_symbols_7ARACNE_FAe-Unnamed_1414
Genes (8): BIRC3, DCAF1, FOXA1, GGT1, HIVEP1, KRT32, SKP2, VNN1

Column: 1476-4598-12-70-S6.xlsx-c2_all_v3_1_symbols_7ARACNE_FAe-Unnamed_1415
Genes (7): ECE2, FASTKD2, KATNBL1, PDHB, RBM24, RFX4, SMCR8

Column: 1476-4598-12-70-S6.xlsx-c2_all_v3_1_symbols_7ARACNE_FAe-Unnamed_1416
Genes (8): ACKR5, CCT3, HMGB2, POP5, PPP3CA, RGS13, RNF144B, ZC3H12D

Column: 1476-4598-12-70-S6.xlsx-c2_all_v3_1_symbols_7ARACNE_FAe-Unnamed_1417
Genes (8): CHERP, DICER1, E2F3, HAUS7, IL13RA1, NUP43, OSMR, PKHD1L1

Column: 1476-4598-12-70-S6.xlsx-c2_all_v3_1_symbols_7ARACNE_FAe-Unnamed_1418
Genes (8): ARL6IP4, CARMIL1, CD22, DR1, PAICS, RAET1E, SLC26A2, TMCO5A

Column: 1476-4598-12-70-S6.xlsx-c2_all_v3_1_symbols_7ARACNE_FAe-Unnamed_1419
Genes (7): ANKRD9, BRPF1, C6orf118, EDRF1, HFE, TPP2, TRAF6

Column: 1476-4598-12-70-S6.xlsx-c2_all_v3_1_symbols_7ARACNE_FAe-Unnamed_1420
Genes (8): ABCF2, C1R, H1-4, NUP42, P2RY2, RNF138, TBXT, USP37

Column: 1476-4598-12-70-S6.xlsx-c2_all_v3_1_symbols_7ARACNE_FAe-Unnamed_1421
Genes (7): AP5M1, BRAF, BTN3A2, CD55, COPS3, KLF2, TMBIM6

Column: 1476-4598-12-70-S6.xlsx-c2_all_v3_1_symbols_7ARACNE_FAe-Unnamed_1422
Genes (7): BTN3A3, DEK, FAM107B, MC2R, PITPNC1, RPL34, UVRAG

Column: 1476-4598-12-70-S6.xlsx-c2_all_v3_1_symbols_7ARACNE_FAe-Unnamed_1423
Genes (8): ARAP1, ARHGAP11A, DHCR24, FBXL13, FRMD1, LBP, M6PR, ZSCAN9

Column: 1476-4598-12-70-S6.xlsx-c2_all_v3_1_symbols_7ARACNE_FAe-Unnamed_1424
Genes (7): ACVR1B, DACT2, HMMR, KCTD11, NRXN2, PTPN6, RNF115

Column: 1476-4598-12-70-S6.xlsx-c2_all_v3_1_symbols_7ARACNE_FAe-Unnamed_1425
Genes (8): BCL3, DDR1, FDPS, GSR, ITPKC, TAF15, THBS2, YIF1A

Column: 1476-4598-12-70-S6.xlsx-c2_all_v3_1_symbols_7ARACNE_FAe-Unnamed_1426
Genes (7): APOM, CDC42BPB, IL1R1, PGLS, RNF114, SAMHD1, U2AF1

Column: 1476-4598-12-70-S6.xlsx-c2_all_v3_1_symbols_7ARACNE_FAe-Unnamed_1427
Genes (8): CPM, EIF3E, FAM20C, LRRC59, LY6G5B, MAGI1, MYDGF, POLG

Column: 1476-4598-12-70-S6.xlsx-c2_all_v3_1_symbols_7ARACNE_FAe-Unnamed_1428
Genes (6): KLHL7, LMO7, MAP7, MRPS5, PDGFA, ST6GALNAC4

Column: 1476-4598-12-70-S6.xlsx-c2_all_v3_1_symbols_7ARACNE_FAe-Unnamed_1429
Genes (8): ANGPTL2, DGKE, FABP5, GPER1, ODR4, RNF5, RORC, TRIM35

Column: 1476-4598-12-70-S6.xlsx-c2_all_v3_1_symbols_7ARACNE_FAe-Unnamed_1430
Genes (8): CHST12, HSD17B8, LTF, LYPLA1, MYORG, PXN, SHH, TMEM170B

Column: 1476-4598-12-70-S6.xlsx-c2_all_v3_1_symbols_7ARACNE_FAe-Unnamed_1431
Genes (7): CEP19, DRD1, KIFC1, PPP2R1A, PSMC3IP, SPRED2, SRP19

Column: 1476-4598-12-70-S6.xlsx-c2_all_v3_1_symbols_7ARACNE_FAe-Unnamed_1432
Genes (8): AP3B1, CSE1L, HTR2A, PDGFRA, SCIN, SNED1, TCN2, ZBTB9

Column: 1476-4598-12-70-S6.xlsx-c2_all_v3_1_symbols_7ARACNE_FAe-Unnamed_1433
Genes (8): ABCB5, BCR, FCHO1, HMOX1, MBOAT1, PLS1, PPARD, RBMS2

Column: 1476-4598-12-70-S6.xlsx-c2_all_v3_1_symbols_7ARACNE_FAe-Unnamed_1434
Genes (8): A4GALT, ACAT1, ATP11A, CENPA, COMMD2, KCTD20, OSBPL11, WIPF3

Column: 1476-4598-12-70-S6.xlsx-c2_all_v3_1_symbols_7ARACNE_FAe-Unnamed_1435
Genes (7): C1D, EEPD1, GALNT6, HNRNPC, TBC1D22B, TCL1A, ZEB2

Column: 1476-4598-12-70-S6.xlsx-c2_all_v3_1_symbols_7ARACNE_FAe-Unnamed_1436
Genes (6): ALKBH1, CLP1, DDC, IFNA16, TMEM176A, ZFAND3

Column: 1476-4598-12-70-S6.xlsx-c2_all_v3_1_symbols_7ARACNE_FAe-Unnamed_1437
Genes (8): ASB1, BLM, HNRNPR, TAF8, TAGLN3, UBE2S, VSTM2A, ZNF853

Column: 1476-4598-12-70-S6.xlsx-c2_all_v3_1_symbols_7ARACNE_FAe-Unnamed_1438
Genes (8): CD36, CTDSP2, GALNT17, HNRNPA0, LILRA2, MAD2L1BP, MAGI3, RBMX

Column: 1476-4598-12-70-S6.xlsx-c2_all_v3_1_symbols_7ARACNE_FAe-Unnamed_1439
Genes (8): ARPC1B, ASNS, EFHC1, LDLR, LRRC73, RPL10A, SOS2, TMEM270

Column: 1476-4598-12-70-S6.xlsx-c2_all_v3_1_symbols_7ARACNE_FAe-Unnamed_1440
Genes (8): CLIP2, DUX1, FBXO9, GPR137B, NUP188, PARVG, RHOV, UBE2D4

Column: 1476-4598-12-70-S6.xlsx-c2_all_v3_1_symbols_7ARACNE_FAe-Unnamed_1441
Genes (8): CD38, CDC7, LIFR, LRRC1, LRRC42, MORN5, PRC1, SRRM3

Column: 1476-4598-12-70-S6.xlsx-c2_all_v3_1_symbols_7ARACNE_FAe-Unnamed_1442
Genes (8): KIAA1586, LILRA1, PTGS1, SAFB, SCARA3, SLC12A9, SRGAP2, UPK3B

Column: 1476-4598-12-70-S6.xlsx-c2_all_v3_1_symbols_7ARACNE_FAe-Unnamed_1443
Genes (6): DNAJC24, EXOC4, NCBP3, TNFSF10, UBA2, ZFAND2B

Column: 1476-4598-12-70-S6.xlsx-c2_all_v3_1_symbols_7ARACNE_FAe-Unnamed_1444
Genes (7): CCDC43, FAM135A, MIMS1, PTPN3, SETD2, STEAP1, ZNF207

Column: 1476-4598-12-70-S6.xlsx-c2_all_v3_1_symbols_7ARACNE_FAe-Unnamed_1445
Genes (7): CYP4F3, FZD1, LIPH, MTX2, TCF25, TTK, ZFX

Column: 1476-4598-12-70-S6.xlsx-c2_all_v3_1_symbols_7ARACNE_FAe-Unnamed_1446
Genes (6): PITPNC1, PNRC1, SPDYE3, TDP1, TEFM, TOPBP1

Column: 1476-4598-12-70-S6.xlsx-c2_all_v3_1_symbols_7ARACNE_FAe-Unnamed_1447
Genes (7): CHD7, DYSF, FBXO24, FIG4, FILIP1, INSIG1, RSL1D1

Column: 1476-4598-12-70-S6.xlsx-c2_all_v3_1_symbols_7ARACNE_FAe-Unnamed_1448
Genes (7): ADORA1, C5orf34, OSGIN2, RPF2, STOML2, TCERG1, ZAN

Column: 1476-4598-12-70-S6.xlsx-c2_all_v3_1_symbols_7ARACNE_FAe-Unnamed_1449
Genes (7): ADNP, CEPT1, FAHD2A, FUT8, ORAI2, RALGPS2, TPD52L1

Column: 1476-4598-12-70-S6.xlsx-c2_all_v3_1_symbols_7ARACNE_FAe-Unnamed_1450
Genes (7): ATG3, COL10A1, HINT3, IRAK1, KIAA1217, PRKAR2B, SLC34A2

Column: 1476-4598-12-70-S6.xlsx-c2_all_v3_1_symbols_7ARACNE_FAe-Unnamed_1451
Genes (7): COL6A2, GAS2L2, GPR22, LTF, RNF146, RPS19, UBE3A

Column: 1476-4598-12-70-S6.xlsx-c2_all_v3_1_symbols_7ARACNE_FAe-Unnamed_1452
Genes (7): BABAM2, C7orf57, EYA4, GTPBP6, ING3, SNRPE, TACC1

Column: 1476-4598-12-70-S6.xlsx-c2_all_v3_1_symbols_7ARACNE_FAe-Unnamed_1453
Genes (7): CPED1, CR2, DOLPP1, FDFT1, KCTD14, PRKACB, TBPL1

Column: 1476-4598-12-70-S6.xlsx-c2_all_v3_1_symbols_7ARACNE_FAe-Unnamed_1454
Genes (7): ADAM22, ANKUB1, CCDC28A, CRHBP, HIF1A, LMOD2, MMP8

Column: 1476-4598-12-70-S6.xlsx-c2_all_v3_1_symbols_7ARACNE_FAe-Unnamed_1455
Genes (7): ADGRG6, CALU, CARM1, PPP2R5E, RMND1, SAFB2, SLC9A1

Column: 1476-4598-12-70-S6.xlsx-c2_all_v3_1_symbols_7ARACNE_FAe-Unnamed_1456
Genes (7): FLNC, GLYR1, NFKB1, SGPL1, SLC41A3, UST, ZBTB35

Column: 1476-4598-12-70-S6.xlsx-c2_all_v3_1_symbols_7ARACNE_FAe-Unnamed_1457
Genes (7): CPA4, DOCK11, FADS2, GINM1, LCA5L, RPGRIP1, SRRT

Column: 1476-4598-12-70-S6.xlsx-c2_all_v3_1_symbols_7ARACNE_FAe-Unnamed_1458
Genes (7): CFAP47, GNB3, NFE2L3, P2RX4, SOFU1, TOR1A, TULP4

Column: 1476-4598-12-70-S6.xlsx-c2_all_v3_1_symbols_7ARACNE_FAe-Unnamed_1459
Genes (6): CSDE1, KCTD1, RPA2, STAMBPL1, SYTL3, TAS2R60

Column: 1476-4598-12-70-S6.xlsx-c2_all_v3_1_symbols_7ARACNE_FAe-Unnamed_1460
Genes (7): ABITRAM, MICB, MPHOSPH10, NPIPB15, PLG, TCAF2, TMPRSS4

Column: 1476-4598-12-70-S6.xlsx-c2_all_v3_1_symbols_7ARACNE_FAe-Unnamed_1461
Genes (6): ACSBG1, GPR65, INTS7, ME1, OR2A14, SIK3

Column: 1476-4598-12-70-S6.xlsx-c2_all_v3_1_symbols_7ARACNE_FAe-Unnamed_1462
Genes (7): ELK1, FCF1, IKBKE, NRN1, SCAMP2, ZNF254, ZNF398

Column: 1476-4598-12-70-S6.xlsx-c2_all_v3_1_symbols_7ARACNE_FAe-Unnamed_1463
Genes (7): ANKS1A, CIPC, GRK5, SLC35B3, STIL, TAX1BP3, ZNF775

Column: 1476-4598-12-70-S6.xlsx-c2_all_v3_1_symbols_7ARACNE_FAe-Unnamed_1464
Genes (5): CASP6, NELFA, POGZ, RNF32, TFAP2A

Column: 1476-4598-12-70-S6.xlsx-c2_all_v3_1_symbols_7ARACNE_FAe-Unnamed_1465
Genes (7): ADAMTS9, BTC, KIF13A, PAPOLB, RPS6, TGFB2, ZMYND8

Column: 1476-4598-12-70-S6.xlsx-c2_all_v3_1_symbols_7ARACNE_FAe-Unnamed_1466
Genes (7): CPSF3, FEZ1, FUBP1, LIN7A, TACC2, TNRC18, ZNF322

Column: 1476-4598-12-70-S6.xlsx-c2_all_v3_1_symbols_7ARACNE_FAe-Unnamed_1467
Genes (7): COL28A1, GUSB, H3C11, LIMK1, NONO, PLIN3, TMEM156

Column: 1476-4598-12-70-S6.xlsx-c2_all_v3_1_symbols_7ARACNE_FAe-Unnamed_1468
Genes (6): ARHGAP45, CSNK1D, GDF9, HSPD1, OR2B2, THSD7A

Column: 1476-4598-12-70-S6.xlsx-c2_all_v3_1_symbols_7ARACNE_FAe-Unnamed_1469
Genes (7): FAM221A, FERD3L, ITPRID2, NR2C2AP, POLR2G, PRIM2, ZKSCAN4

Column: 1476-4598-12-70-S6.xlsx-c2_all_v3_1_symbols_7ARACNE_FAe-Unnamed_1470
Genes (6): CAMLG, DAZAP2, RNF6, TIMP3, TMEM196, ZSCAN31

Column: 1476-4598-12-70-S6.xlsx-c2_all_v3_1_symbols_7ARACNE_FAe-Unnamed_1471
Genes (7): AGO2, GAPDHS, OR11A1, ROCK2, SMOX, SP8, SYTL5

Column: 1476-4598-12-70-S6.xlsx-c2_all_v3_1_symbols_7ARACNE_FAe-Unnamed_1472
Genes (6): ANXA1, CHL1, IL6, LMBRD1, POU2AF1, PPP1R18

Column: 1476-4598-12-70-S6.xlsx-c2_all_v3_1_symbols_7ARACNE_FAe-Unnamed_1473
Genes (7): FLOT1, GPSM3, HOXA10, OR2F1, POLR3G, TRIM28, VILL

Column: 1476-4598-12-70-S6.xlsx-c2_all_v3_1_symbols_7ARACNE_FAe-Unnamed_1474
Genes (7): ATG9B, LPXN, PTGDR2, RASA4, SFTA2, SGTB, SYNE1

Column: 1476-4598-12-70-S6.xlsx-c2_all_v3_1_symbols_7ARACNE_FAe-Unnamed_1475
Genes (6): ACSL4, ANKRD46, CDSN, PBX2, PGAM2, ZNF22

Column: 1476-4598-12-70-S6.xlsx-c2_all_v3_1_symbols_7ARACNE_FAe-Unnamed_1476
Genes (7): ATP6V1G2, CFAP161, CLDN5, FCER1G, MYL7, NEDD4, RUVBL2

Column: 1476-4598-12-70-S6.xlsx-c2_all_v3_1_symbols_7ARACNE_FAe-Unnamed_1477
Genes (7): CAMK2B, DDAH2, ITPK1, RNF19A, TCF19, THAP12, YBX3

Column: 1476-4598-12-70-S6.xlsx-c2_all_v3_1_symbols_7ARACNE_FAe-Unnamed_1478
Genes (6): BAZ2A, CRAMP1, HSPA1L, HTRA2, PIGU, TSPAN1

Column: 1476-4598-12-70-S6.xlsx-c2_all_v3_1_symbols_7ARACNE_FAe-Unnamed_1479
Genes (7): CIMAP1B, DXO, EPC1, HMGCL, MAGEA4, NDUFAF4, SUN3

Column: 1476-4598-12-70-S6.xlsx-c2_all_v3_1_symbols_7ARACNE_FAe-Unnamed_1480
Genes (6): ANAPC1, AP5S1, ATF6B, FCER2, IQCB1, PTCD2

Column: 1476-4598-12-70-S6.xlsx-c2_all_v3_1_symbols_7ARACNE_FAe-Unnamed_1481
Genes (7): EFCAB11, GALNT4, GCSH, HLA-DOB, LRG1, MAGI2, RASL12

Column: 1476-4598-12-70-S6.xlsx-c2_all_v3_1_symbols_7ARACNE_FAe-Unnamed_1482
Genes (6): CACNA2D1, MNAT1, PIK3CG, RPL4, SRD5A2, XBP1

Column: 1476-4598-12-70-S6.xlsx-c2_all_v3_1_symbols_7ARACNE_FAe-Unnamed_1483
Genes (7): ABCB4, ACOX1, ATM, CXXC5, HLA-DMA, HNRNPU, TGFB1

Column: 1476-4598-12-70-S6.xlsx-c2_all_v3_1_symbols_7ARACNE_FAe-Unnamed_1484
Genes (7): ABCB1, BAK1, CREBBP, MIEF2, MTDH, RAB14, ZZZ3

Column: 1476-4598-12-70-S6.xlsx-c2_all_v3_1_symbols_7ARACNE_FAe-Unnamed_1485
Genes (7): BBLN, CCDC33, DRC8, SNRPB, STK38, TEX47, TXN

Column: 1476-4598-12-70-S6.xlsx-c2_all_v3_1_symbols_7ARACNE_FAe-Unnamed_1486
Genes (7): CHI3L1, COPS7A, KCNK5, SAMD9, SNED1, SPTLC2, ZMPSTE24

Column: 1476-4598-12-70-S6.xlsx-c2_all_v3_1_symbols_7ARACNE_FAe-Unnamed_1487
Genes (7): ADAT1, C6orf132, ETV7, KLHL3, MTERF1, PGAM5, SAMD9L

Column: 1476-4598-12-70-S6.xlsx-c2_all_v3_1_symbols_7ARACNE_FAe-Unnamed_1488
Genes (7): ADAM10, CDKN1C, DYNLT1, MYL1, TMEM130, TRERF1, VDAC1

Column: 1476-4598-12-70-S6.xlsx-c2_all_v3_1_symbols_7ARACNE_FAe-Unnamed_1489
Genes (6): DCPS, KPNA7, MPEG1, RPL28, TOR1A, YIPF3

Column: 1476-4598-12-70-S6.xlsx-c2_all_v3_1_symbols_7ARACNE_FAe-Unnamed_1490
Genes (7): ATP6V1D, DEF8, EXOSC7, NXT2, OR2AE1, PLA2G7, TGFBRAP1

Column: 1476-4598-12-70-S6.xlsx-c2_all_v3_1_symbols_7ARACNE_FAe-Unnamed_1491
Genes (7): ABLIM1, ADGRF1, CEP15, GJC3, MAPRE1, SMDT1, TMT1A

Column: 1476-4598-12-70-S6.xlsx-c2_all_v3_1_symbols_7ARACNE_FAe-Unnamed_1492
Genes (7): COLGALT2, ELP4, PTCHD4, SPTSSA, STIM1, SULT4A1, TRAPPC14

Column: 1476-4598-12-70-S6.xlsx-c2_all_v3_1_symbols_7ARACNE_FAe-Unnamed_1493
Genes (7): ACTL6B, ASB9, BTBD7, C11orf16, COL21A1, PLEKHF1, UBE3C

Column: 1476-4598-12-70-S6.xlsx-c2_all_v3_1_symbols_7ARACNE_FAe-Unnamed_1494
Genes (6): ACHE, DDX18, FAM241A, PKP4, RAB23, RP2

Column: 1476-4598-12-70-S6.xlsx-c2_all_v3_1_symbols_7ARACNE_FAe-Unnamed_1495
Genes (6): AK3, CROCC, ODC1, SKA2, TOPORS, TSPAN12

Column: 1476-4598-12-70-S6.xlsx-c2_all_v3_1_symbols_7ARACNE_FAe-Unnamed_1496
Genes (7): AGTPBP1, GRM8, HMGN3, KRT31, LPP, PPP1R16A, TEX264

Column: 1476-4598-12-70-S6.xlsx-c2_all_v3_1_symbols_7ARACNE_FAe-Unnamed_1497
Genes (6): ADK, CGA, DRG1, PDE6B, PLA2G15, TACC1

Column: 1476-4598-12-70-S6.xlsx-c2_all_v3_1_symbols_7ARACNE_FAe-Unnamed_1498
Genes (7): CDC45, DLAT, H2AC18, JUND, KLF14, TRADD, USP45

Column: 1476-4598-12-70-S6.xlsx-c2_all_v3_1_symbols_7ARACNE_FAe-Unnamed_1499
Genes (7): ADD3, BRI3, FUT2, POPDC1, RPL36A, ZC3HAV1L, ZSCAN31

Column: 1476-4598-12-70-S6.xlsx-c2_all_v3_1_symbols_7ARACNE_FAe-Unnamed_1500
Genes (7): COX16, KEL, LIMK2, LRCH4, MAGT1, SCML4, XPOT

Column: 1476-4598-12-70-S6.xlsx-c2_all_v3_1_symbols_7ARACNE_FAe-Unnamed_1501
Genes (7): EPHA1, METRN, NKIRAS2, OPRL1, TMBIM1, WSB1, ZBTB24
